Gene lists read by software from the paper's tables and supplementary files (Rummagene). Names were converted to human gene symbols, whatever the organism studied; row order is not kept.

Genes (33): ATG5, BAX, CALR, CASP1, CASP8, CD4, CD8A, CXCR3, EIF2AK3, ENTPD1, FOXP3, HMGB1, HSP90AA1, IFNA1, IFNB1, IFNG, IFNGR1, IL10, IL17A, IL17RA, IL1B, IL1R1, IL6, LY96, MYD88, NLRP3, NT5E, P2RX7, PDIA3, PIK3CA, PRF1, TLR4, TNF
Column: Table_1.xlsx-Table2-ID
Caption: (TransGen Biotech, Beijing, China). Specific primers for the target gene were designed in NCBI (**Supplementary Table 1**)  Click here for additional data file

Genes (70): ADAMTS1, ATF3, BCL3, BTG2, CCL2, CDKN1A, CEBPD, CST2, CXCL1, CXCL2, DUSP1, DUSP5, EGR1, EGR2, EGR3, ELF3, EMP1, ERRFI1, ETS2, FOS, FOSB, FOSL1, GADD45B, GADD45G, GDF15, GEM, HBEGF, IER2, IER3, IL6, IRF1, ITGA5, ITPKC, JUN, JUNB, JUND, KLF4, KLF6, LCN2, LDLR, LMNA, LTF, MAFF, MCL1, MT1A, MT1M, MT2A, NAMPT, NCOA7, NFIL3, NR4A1, NR4A3, OLFM4, PDK4, PPP1R15A, PTGS2, RASD1, RHOB, RND1, RND3, RNF122, SCNN1G, SELE, SERPINA3, SERTAD1, SLC2A3, SOCS3, TIPARP, TNFAIP3, ZFP36
Column: Table_1.xlsx-Table4-id
Caption: (TransGen Biotech, Beijing, China). Specific primers for the target gene were designed in NCBI (**Supplementary Table 1**)  Click here for additional data file

Genes (8): ACTG2, AZGP1, HBB, KLK3, MSMB, MYLK, PCP4, SPP1
Column: Table_1.xlsx-Table7-id
Caption: (TransGen Biotech, Beijing, China). Specific primers for the target gene were designed in NCBI (**Supplementary Table 1**)  Click here for additional data file

Paper: PMC10279955
